Paper: PMC9072607 (part 4 of 7)
Source: Rummagene, which extracts columns of genes from supplementary tables. Genes are given as human symbols even where the study used another organism, and not in the table's order.

Column: 13619_2022_118_MOESM4_ESM.xlsx-EEC_human_vs_macaque-Fig_3A-Unnamed_0
Caption: showed a large number of differential expressed genes in EECs (Fig. 3A and Table S**4**)  Additional file 4: Table S4. Shows differentially expressed genes in EECs between human and other species in Fig. 3A
Genes (2273): A4GALT, AAK1, AASDH, ABCA4, ABCB10, ABCB6, ABCC1, ABCC10, ABCD1, ABHD11, ABHD15, ABHD16A, ABHD17A, ABHD8, ABI1, ABI2, ABL1, ABL2, ABTB1, ACAD10, ACADM, ACADS, ACAP1, ACAP3, ACBD4, ACBD5, ACE, ACE2, ACHE, ACO1, ACO2, ACOT6, ACOT7, ACOX1, ACOX2, ACSF2, ACSS1, ACTL6A, ACTN1, ACTR10, ACTR5, ACVR1B, ACVR2A, ACYP1, ACYP2, ADAM9, ADCK5, ADCY1, ADGRF5, ADGRG1, ADIPOR2, ADM, ADNP, AEBP2, AFAP1, AFF4, AFP, AGFG1, AGK, AGO1, AGPAT2, AGPAT3, AGRN, AHR, AIFM1, AK1, AKAP13, AKAP8, AKAP8L, AKIRIN1, AKIRIN2, AKR1B1, AKT2, ALDH16A1, ALDH1B1, ALDH3A2, ALDH7A1, ALG2, ALG5, ALPK3, AMFR, AMIGO2, AMMECR1, AMMECR1L, AMPD2, AMT, ANAPC2, ANGEL1, ANGPTL4, ANK3, ANKIB1, ANKRD10, ANKRD13D, ANKRD17, ANKRD31, ANKRD37, ANKRD39, ANKRD40, ANKRD42, ANKRD52, ANKS1A, ANKS4B, ANO6, ANO9, ANPEP, ANXA1, ANXA6, ANXA7, AP1B1, AP1G2, AP1S2, AP2A1, AP2B1, AP3B2, AP3M1, AP4M1, AP5Z1, APBB1, APH1A, APLP1, APOA4, APPBP2, APPL1, AQR, ARAP1, AREG, ARFGAP1, ARFGAP3, ARHGAP17, ARHGAP18, ARHGAP21, ARHGAP27, ARHGAP44, ARHGAP5, ARHGAP9, ARHGEF1, ARHGEF10L, ARHGEF12, ARHGEF2, ARHGEF26, ARHGEF5, ARID1B, ARID3A, ARIH1, ARL15, ARL5A, ARL6IP5, ARL8A, ARMC10, ARMCX1, ARMCX2, ARMCX3, ARMCX6, ARNT, ARNT2, ARRDC3, ARRDC4, ARSA, ASAP1, ASB1, ASB2, ASCC3, ASCL2, ASF1A, ASGR1, ASH1L, ASIC5, ASNSD1, ASPHD1, ASPSCR1, ASXL1, ASXL2, ATF6B, ATF7, ATF7IP, ATF7IP2, ATG2A, ATG2B, ATM, ATMIN, ATN1, ATOSA, ATOSB, ATP10B, ATP11C, ATP13A1, ATP13A2, ATP13A3, ATP2A1, ATP2A2, ATP6V0A2, ATP6V1C2, ATP8A1, ATP8B1, ATRX, ATXN1L, ATXN2L, ATXN7, ATXN7L3, AURKA, AZGP1, AZIN1, B3GALT5, B3GAT3, B3GNT2, B3GNT3, B3GNT5, B4GALT7, B9D2, BABAM1, BAIAP2L2, BAMBI, BAP1, BAZ2A, BBX, BCAM, BCAR1, BCAR3, BCAT2, BCKDHB, BCKDK, BCL2L2-PABPN1, BCL7C, BCOR, BDH1, BICD1, BICD2, BIRC6, BLTP3B, BMP2, BMPR2, BOD1L1, BOLA3, BPHL, BRCC3, BRMS1, BRPF3, BRWD3, BSPRY, BTAF1, BTBD1, BTBD2, BTBD3, BTD, BTG3, BZW2, C1QL1, C6, CAB39, CACNA1A, CACNA1C, CACNA2D1, CACNB3, CADM2, CALCOCO1, CALCOCO2, CALY, CAMK1D, CAMK2G, CAMSAP3, CAND1, CARM1, CARS2, CASP3, CASP7, CASP9, CBFA2T2, CBFA2T3, CBLB, CBR3, CBX6, CCDC112, CCDC13, CCDC28B, CCDC57, CCDC68, CCDC88B, CCDC9, CCM2, CCNB3, CCND3, CCNJ, CCNK, CCNT1, CCNT2, CCS, CCT2, CD200, CD2AP, CD320, CD37, CD3D, CD3E, CD44, CD55, CD69, CDC23, CDC27, CDC34, CDC42BPA, CDC42BPB, CDC42EP3, CDC42EP4, CDC42SE1, CDC42SE2, CDH1, CDHR3, CDK12, CDK16, CDK17, CDK18, CDK19, CDK5R2, CDK5RAP2, CDK9, CDKL2, CDKN2AIP, CDR2, CDS1, CDYL, CEBPB, CEBPD, CEL, CELF3, CELF4, CENPV, CEP170B, CEP57L1, CEP68, CEPT1, CERS2, CERS4, CERS6, CES1, CETN3, CFAP65, CHAC2, CHCHD5, CHCHD6, CHD2, CHD6, CHD7, CHKA, CHMP4B, CHORDC1, CHP2, CHPT1, CHRM3, CHRNB2, CHST12, CHTOP, CHUK, CHURC1-FNTB, CITED2, CITED4, CKB, CKS1B, CLCN4, CLDN5, CLEC12B, CLGN, CLIC4, CLK1, CLMP, CLOCK, CLPTM1, CLU, CNDP1, CNDP2, CNFN, CNIH1, CNIH4, CNKSR1, CNKSR3, CNNM4, CNOT3, CNOT6, CNOT6L, COBLL1, COG4, COL17A1, COL9A1, COPG1, COPS5, COQ10B, COQ5, CORO1A, COX10, COX18, COX6B1, COX7A1, COXFA4L3, CPB1, CPD, CPEB4, CPNE3, CPSF3, CPSF6, CPT2, CRAT, CREB1, CREB3, CREBBP, CREG1, CREM, CRIM1, CRIP1, CRIP2, CRNKL1, CROT, CRTAP, CRTC1, CRTC2, CRYL1, CSE1L, CSNK1G2, CSNK1G3, CSRNP2, CSRP2, CST6, CSTF1, CTDSPL, CTDSPL2, CTIF, CTSC, CTSS, CTTNBP2, CUL4B, CUL5, CUL7, CUX1, CXADR, CXXC1, CXXC4, CYB561, CYB561D2, CYB5D2, CYB5R4, CYFIP2, CYP26A1, CYP39A1, CYTH1, CYTH2, D2HGDH, DAAM1, DAB1, DACH1, DAPK2, DAZAP1, DBF4, DBN1, DBNDD2, DCAF6, DCHS1, DCP1A, DCTD, DCTN1, DCUN1D5, DCX, DDC, DDO, DDR1, DDX18, DDX23, DDX39B, DDX3Y, DDX42, DDX50, DDX52, DDX6, DDX60, DEDD, DEDD2, DEF8, DEGS1, DEGS2, DENND1B, DENND1C, DENND2D, DENND6B, DEPDC5, DESI2, DFFA, DGAT1, DGKA, DGKD, DGKH, DHODH, DHRS3, DHX15, DHX29, DHX30, DHX32, DHX37, DHX8, DIAPH1, DIP2A, DIP2B, DIP2C, DISP2, DLD, DLG3, DLGAP5, DLL4, DLST, DMWD, DMXL1, DMXL2, DNAJA3, DNAJB14, DNAJB5, DNAJC16, DNAJC18, DNAJC25, DNAJC6, DNAJC7, DNAJC9, DNASE1, DNASE2, DNM2, DNMT3A, DOCK2, DOCK5, DOCK6, DOCK8, DOCK9, DOK1, DOK4, DPEP2, DPH1, DPH2, DPM1, DPP7, DPYSL2, DPYSL4, DRC8, DRG2, DSC2, DSCAML1, DSG2, DST, DTD2, DTNBP1, DTX3L, DTYMK, DUOX1, DUS1L, DUSP10, DUSP22, DUSP4, DUSP5, DVL1, DVL3, DYNC1I2, DYNLRB1, DYNLT1, DZIP3, EAF1, EBPL, ECE1, ECHDC1, ECHDC2, EDIL3, EEFSEC, EEIG1, EFHC1, EFNA2, EFR3A, EFTUD2, EGLN1, EGLN3, EGR2, EGR3, EHBP1, EHD1, EHD4, EHF, EHMT2, EID2, EIF1AY, EIF2AK1, EIF2B3, EIF4E, EIF4E3, EIF4EBP2, ELAVL1, ELF2, ELK3, ELMOD2, ELMOD3, ELOVL4, ELOVL5, ELOVL6, EMC9, EML2, EML3, EMP2, ENKD1, ENO2, ENPEP, ENPP2, ENTREP3, EP400, EPB41L4B, EPB41L5, EPC2, EPHA1, EPM2AIP1, EPN3, EPOR, EPS15L1, EPS8L2, ERAP1, ERC1, ERGIC2, ERLIN2, ERN2, ERO1B, ERP44, ESCO1, ESPN, ESYT1, ESYT2, ETHE1, ETNK2, ETS2, ETV1, EVI5, EVPL, EXOC3, EXOG, EXOSC10, EXOSC4, EXOSC7, EXT1, EXT2, EZH2, F10, F11R, FAAH, FABP2, FAF1, FAF2, FAHD1, FAM114A2, FAM117A, FAM117B, FAM135A, FAM13B, FAM161B, FAM167A, FAM171A1, FAM177A1, FAM181B, FAM184A, FAM193A, FAM222B, FAM3D, FAR1, FARP1, FARP2, FARS2, FASTK, FASTKD4, FBLL1, FBP1, FBXL17, FBXL6, FBXO11, FBXO25, FBXO31, FBXO34, FBXO5, FBXW7, FEM1C, FER1L6, FEV, FGF9, FH, FHIP1B, FHIP2A, FHL1, FHL2, FIG4, FKBP1B, FKBPL, FLII, FLNB, FLVCR1, FMNL2, FMR1, FN3KRP, FNBP1, FNIP2, FOLH1, FOSL2, FOXA1, FOXA3, FOXK2, FOXN2, FOXO3, FOXO4, FOXP4, FOXRED1, FRA10AC1, FRK, FRMD8, FSTL4, FTSJ3, FUBP1, FUCA1, FUCA2, FUNDC1, FUNDC2, FURIN, FXYD3, G2E3, GAA, GAB2, GABPB1, GALE, GALNS, GALNT13, GALNT2, GALNT6, GARIN5A, GATA5, GATA6, GATAD2A, GBE1, GC, GCA, GCFC2, GCNT1, GDAP1, GDAP1L1, GDPD3, GEM, GFM2, GGA2, GIGYF1, GIPC1, GIPR, GK, GK5, GLA, GLB1, GLO1, GLOD5, GLT8D1, GLYR1, GNA11, GNA13, GNAZ, GNB1, GNL1, GNS, GOLGA7, GOLPH3L, GOLT1B, GON4L, GORASP2, GOT1, GPAT4, GPATCH2L, GPBP1, GPC4, GPR137, GPR155, GPRASP1, GPS1, GPT, GPX1, GPX2, GRAMD1A, GRIA4, GRINA, GRWD1, GSK3B, GSR, GSTO2, GTF2IRD1, GTPBP1, GTPBP10, GTPBP4, GUCA2B, GULP1, GXYLT1, GYG1, GZF1, HACE1, HACL2, HAPLN4, HARS2, HAUS4, HBEGF, HBS1L, HCFC2, HCN2, HDAC11, HDAC5, HEBP2, HELQ, HEPACAM2, HES1, HES2, HFE, HIBADH, HIP1, HIP1R, HIPK2, HLA-DMB, HM13, HMG20B, HNF1B, HNRNPH2, HNRNPLL, HNRNPM, HOOK2, HOXA1, HOXA10, HOXA7, HOXA9, HOXC4, HPCAL4, HRAS, HS6ST1, HSBP1L1, HSD11B2, HSD17B1, HSD17B2, HSD17B4, HSD17B7, HSD17B8, HSDL1, HSPA12A, HSPA4, HSPB1, HSPE1-MOB4, HTR4, HYOU1, ICA1L, IDI1, IFNGR1, IFT172, IFT27, IFT80, IGFBP2, IGSF21, IGSF3, IHH, IKBKB, IKBKG, IKZF5, IL22RA1, IL2RG, IL4R, ILF3, ILK, IMP4, ING2, INO80, INPP1, INPP4B, INPPL1, INSIG1, IPO7, IPO8, IQSEC1, IREB2, IRF2, IRF3, IRF7, IRF9, IRS2, ISG20L2, ISOC1, ISOC2, ITGA1, ITGA3, ITGA6, ITGAE, IVNS1ABP, JADE1, JAG2, JAK2, JAM2, JUNB, KALRN, KANSL1, KAT2B, KAT5, KATNA1, KBTBD3, KBTBD4, KCNC4, KCNH8, KCNJ3, KCNK1, KCNK3, KCNK4, KCNMB2, KCNS3, KCTD17, KCTD20, KCTD5, KCTD9, KDM4A, KDM4C, KDM5C, KDM6A, KDM6B, KDM7A, KDM8, KDSR, KIAA1217, KIAA1549, KIF12, KIF13B, KIF17, KIF19, KIF1B, KIF3B, KIF9, KIT, KLF10, KLF3, KLHDC10, KLHDC3, KLHDC4, KLHDC8B, KLHL18, KLHL28, KMT2E, KRAS, KRT10, KRT7, KRTCAP3, L3MBTL2, LANCL2, LARP1B, LARP4B, LARP6, LASP1, LCN8, LDLR, LDLRAD4, LEMD3, LENG8, LEPROT, LETM1, LETMD1, LFNG, LGALS2, LGMN, LHPP, LIG4, LIMK2, LIMS3, LIN7C, LIPH, LITAF, LLGL2, LMAN1L, LMNB1, LMO7, LMTK1, LMX1A, LNPEP, LONP1, LONP2, LPCAT4, LPIN2, LPP, LRCH3, LRCH4, LRIG1, LRIG3, LRP1, LRP11, LRP3, LRP6, LRRC14, LRRC19, LRRC24, LRRC49, LRRC8A, LRRK1, LRRN1, LSM8, LSP1, LSR, LTA4H, LTBP4, LUC7L, LXN, LYPD8, LYPLAL1, LYSMD2, LYZ, LZIC, MACC1, MACF1, MAGI1, MAGI3, MAGT1, MAML2, MAN2B1, MAN2C1, MANEAL, MANF, MAOA, MAP1B, MAP2K2, MAP2K4, MAP3K13, MAP3K2, MAP3K4, MAP3K5, MAP4K5, MAP7D1, MAPDA, MAPK1, MAPK11, MAPK14, MAPK8, MAPKAPK2, MAPKBP1, MAPRE2, MAPRE3, MARCKS, MARS2, MARVELD2, MAST4, MATN2, MB21D2, MBD3, MBIP, MBNL1, MBNL3, MBOAT7, MBTPS1, MCM4, MCM7, MCOLN3, MCUR1, MDM2, MDM4, MED13L, MED25, MEP1B, MESP1, MET, METAP2, METTL21A, MEX3D, MFAP2, MFGE8, MFNG, MFSD1, MFSD12, MFSD2A, MFSD8, MGAM, MGAT1, MGAT4A, MGAT5, MGRN1, MGST2, MIB1, MIB2, MICAL1, MICAL3, MICALL2, MIEF1, MIEF2, MIEN1, MIPEP, MKI67, MKNK2, MLH3, MLKL, MLPH, MLXIP, MMGT1, MMP15, MOB1A, MOB2, MOB3B, MOCS2, MORC3, MORN2, MPST, MPV17L2, MRC2, MRI1, MROH2A, MRPL39, MRPS12, MRPS5, MRPS9, MS4A8, MSANTD2, MSI2, MSMO1, MSRB2, MT-ND4, MT-ND5, MTA2, MTA3, MTG2, MTHFD2, MTHFD2L, MTMR3, MTMR9, MTPN, MTRF1L, MTRR, MTSS1, MTX1, MTX2, MYADM, MYCBP2, MYCL, MYH14, MYH3, MYO10, MYO1B, MYO1C, MYO1D, MYO1G, MYO5B, MYO5C, MYRF, MYRFL, N4BP2, NAA10, NAA50, NAAA, NABP2, NAGA, NALF2, NAPB, NAPG, NARF, NBEAL1, NBEAL2, NBL1, NCBP2, NCK2, NCKAP5, NCOA1, NCOA2, NCOA7, NDRG2, NDUFA10, NDUFAF6, NECAP1, NEDD4L, NEDD9, NEGR1, NEK4, NEO1, NEURL1, NEXN, NF1, NFASC, NFAT5, NFATC2, NFATC2IP, NFATC3, NFE2L3, NFIB, NFIC, NFS1, NFYB, NGEF, NHERF2, NHSL1, NIN, NINJ1, NIP7, NIPAL2, NIPAL3, NIPSNAP1, NKAP, NKG7, NKIRAS2, NLRC5, NLRX1, NME6, NMT1, NOL4, NOL4L, NOP56, NOP58, NOXA1, NPEPL1, NPEPPS, NPM3, NPTX2, NPW, NPY1R, NR1D2, NR1H4, NR2F2, NR3C1, NRAS, NRBP1, NRP2, NSDHL, NSFL1C, NSRP1, NSUN2, NT5DC1, NT5DC2, NUDT12, NUDT5, NUMA1, NUMB, NUP214, NUP62, NYNRIN, OCLN, ODF2L, OGT, OLFM4, ONECUT2, OR51E1, ORAI3, ORMDL1, ORMDL2, ORMDL3, OSBP, OSBPL10, OSBPL11, OSBPL2, OSGIN1, OSR2, OTUD3, OTUD7B, OTULIN, OTX2, OVOL2, OXR1, OXSR1, OXT, P2RX4, P4HTM, PAFAH1B1, PAFAH1B2, PAIP2, PANK2, PANK4, PAOX, PAPSS1, PAPSS2, PAQR3, PAQR8, PARD3, PARP14, PARP16, PARP6, PARP8, PARVA, PATL1, PAX4, PBX1, PBX2, PCED1A, PCED1B, PCGF5, PCMT1, PCMTD1, PCMTD2, PCSK2, PCYOX1, PDCD7, PDE5A, PDE9A, PDGFA, PDGFRA, PDHX, PDIA5, PDK1, PDK4, PDLIM3, PDLIM5, PDP1, PDS5A, PDS5B, PDSS1, PDX1, PDZK1, PDZRN3, PERP, PEX1, PEX7, PFKFB3, PFKL, PFKP, PFN2, PGAP1, PGM1, PGM2, PGPEP1, PGRMC2, PHACTR4, PHC2, PHF10, PHF12, PHF6, PHF7, PHKG2, PHLDA2, PHLDB3, PHOSPHO2, PHRF1, PHTF2, PHYKPL, PI4K2B, PI4KB, PIAS1, PIAS2, PIAS4, PICALM, PICK1, PIEZO1, PIK3C2B, PIK3C2G, PIK3CB, PIK3IP1, PIK3R1, PIKFYVE, PIM2, PINX1, PIP4K2B, PIP4K2C, PIP5K1A, PIP5K1B, PITPNA, PITPNB, PKDCC, PKN1, PKP2, PKP3, PLA2G6, PLAGL1, PLCB3, PLCH1, PLD1, PLD5, PLEC, PLEKHA1, PLEKHA2, PLEKHB1, PLEKHB2, PLEKHF2, PLEKHG1, PLEKHG5, PLEKHH1, PLEKHM1, PLEKHS1, PLIN2, PLIN3, PLK3, PLOD3, PLPP5, PLPP6, PLPPR2, PLS3, PLXNA1, PLXNA3, PMEPA1, PMM1, PMM2, PMPCB, PMS2, PNKD, PNMA2, PNPLA6, PNRC2, POGLUT1, POGZ, POLD1, POLDIP3, POLK, POLL, POLR1B, POLR2B, POLR2I, POLR2J3, POLR3H, POMGNT1, PON3, PPAN-P2RY11, PPARA, PPARGC1A, PPCS, PPFIBP1, PPIA, PPIF, PPL, PPM1A, PPM1B, PPM1G, PPM1K, PPOX, PPP1R12A, PPP1R12C, PPP1R14D, PPP1R15B, PPP1R1A, PPP1R37, PPP1R3C, PPP2CA, PPP2CB, PPP2R1A, PPP2R2A, PPP2R5A, PPP2R5B, PPP4R3B, PPP5C, PPP6C, PPP6R1, PPP6R2, PPWD1, PRCP, PRDM2, PRDX4, PRELID2, PRICKLE4, PRKAA1, PRKAB2, PRKCA, PRKCD, PRKCE, PRKCG, PRKCZ, PRKD2, PRKG2, PRMT1, PRMT3, PRMT6, PRMT7, PROM1, PROM2, PROS1, PROSER2, PROX1, PRP4K, PRPH, PRPSAP1, PRR14L, PRR15, PRR36, PRRG4, PRSS2, PRUNE2, PSCA, PSD, PSEN2, PSENEN, PSIP1, PSMC3, PSMD1, PSMD10, PSMD12, PSMD3, PSMD9, PSME3, PSPC1, PTBP2, PTCD1, PTGER2, PTGER3, PTK2, PTPN11, PTPN18, PTPN2, PTPN22, PTPN3, PTPN9, PTPRA, PTPRK, PTPRN2, PTTG1, PUS1, PUS7L, PWWP2A, PWWP2B, PXMP2, PYCR2, PYGB, QRICH1, QSER1, QTRT1, RAB15, RAB18, RAB20, RAB24, RAB28, RAB30, RAB31, RAB34, RAB35, RAB3B, RAB3C, RAB40C, RAB6B, RAB8A, RABGAP1, RABGEF1, RAD9A, RAI2, RALA, RALGAPA1, RALGAPA2, RALGPS1, RALGPS2, RAMP1, RANBP3, RAP1B, RAP1GAP, RAP1GAP2, RAP2A, RAPGEF4, RAPGEF6, RARA, RARRES1, RARS2, RASA1, RASAL2, RASGEF1B, RASGRP1, RASSF10, RASSF3, RASSF4, RASSF5, RASSF9, RBAK, RBBP8NL, RBFOX2, RBL2, RBM12B, RBM14, RBM27, RBM28, RBM7, RC3H2, RCAN1, RCAN2, RCC1, RCL1, RCN1, RCN2, RCOR3, RDH11, RDH5, REEP4, REG1B, REL, RELA, RETNLB, RETSAT, REV1, REV3L, RFX2, RFX3, RFX7, RFXANK, RGS1, RGS14, RGS17, RGS19, RGS3, RGS4, RHBDD2, RHBDD3, RHOBTB3, RHPN1, RIBC1, RIMKLA, RIMS2, RIT1, RLF, RLIM, RMDN1, RMDN3, RMND5A, RNASE1, RND2, RND3, RNF115, RNF13, RNF149, RNF166, RNF169, RNF183, RNF19A, RNF216, RNF38, RNF40, RNF43, RNFT1, RNGTT, RNPEP, RNPEPL1, ROR1, RORA, RORC, ROS1, RPA2, RPAP3, RPL24, RPL35, RPP25L, RPRD1A, RPRD1B, RPS27A, RPS6KA3, RPS6KA4, RPS6KB1, RPS6KB2, RPS6KL1, RRAD, RRAGC, RRAGD, RRAS2, RRM2B, RRP1, RSL24D1, RSPRY1, RTN1, RUFY1, RUVBL1, RWDD2A, RXRB, RXRG, S100A1, S100A13, SACK1E, SACM1L, SAE1, SAFB, SAFB2, SAMD11, SAMD4B, SAMD8, SAP30, SAP30L, SAR1B, SASH1, SASH3, SATB1, SC5D, SCAMP1, SCAMP4, SCAMP5, SCAP, SCARB1, SCARB2, SCARF2, SCIN, SDC1, SDC2, SDC3, SDCBP2, SDHA, SDHD, SDSL, SEC23A, SEC23IP, SECISBP2L, SEMA3B, SEMA3D, SEMA4G, SEMA6A, SEMA6D, SEPHS1, SERINC3, SERP1, SERP2, SERPINB6, SERPINB8, SERPINE1, SERPING1, SERPINI1, SERTAD3, SESN2, SESN3, SETBP1, SETD4, SETD7, SEZ6, SEZ6L2, SF3A3, SF3B3, SFI1, SFRP1, SFT2D1, SFT2D2, SGK1, SGPP2, SGSM3, SGTA, SH3BGRL, SH3BP1, SH3BP4, SH3BP5L, SH3GLB1, SH3GLB2, SH3PXD2A, SH3TC1, SHC1, SHF, SHOC2, SHPRH, SHROOM3, SHROOM4, SIAH2, SIDT1, SIDT2, SIK2, SIL1, SIN3A, SIPA1, SIRT1, SIRT7, SKAP1, SKIC2, SKIC8, SKIL, SKP2, SLAIN2, SLC11A2, SLC12A2, SLC12A6, SLC12A7, SLC12A8, SLC13A2, SLC15A1, SLC16A1, SLC16A2, SLC17A4, SLC18B1, SLC19A2, SLC20A1, SLC22A17, SLC25A1, SLC25A22, SLC25A23, SLC25A24, SLC25A25, SLC25A26, SLC25A32, SLC25A36, SLC25A38, SLC25A43, SLC25A44, SLC26A11, SLC26A2, SLC27A4, SLC27A5, SLC2A13, SLC30A7, SLC35A1, SLC35A4, SLC35B3, SLC35C1, SLC35E2B, SLC35E3, SLC35F2, SLC39A10, SLC39A13, SLC39A4, SLC39A5, SLC39A7, SLC3A2, SLC41A3, SLC44A1, SLC44A4, SLC45A3, SLC4A2, SLC52A2, SLC5A11, SLC5A6, SLC6A6, SLC7A1, SLC7A2, SLC7A5, SLC7A7, SLC7A9, SLC8A1, SLCO3A1, SMAD4, SMAD5, SMARCA1, SMARCAD1, SMARCC1, SMARCC2, SMARCD1, SMC1A, SMC2, SMC4, SMG7, SMIM24, SMNDC1, SMOX, SMPDL3A, SMURF2, SMYD2, SNAP23, SND1, SNIP1, SNRNP200, SNRNP48, SNRPA, SNRPA1, SNRPB2, SNRPG, SNTB2, SNX1, SNX11, SNX12, SNX13, SNX2, SNX21, SOCS1, SOCS3, SORD, SORT1, SOS2, SOWAHA, SOX6, SP2, SPAG5, SPATA13, SPATC1L, SPEG, SPEN, SPG7, SPHK2, SPIN1, SPINK2, SPIRE2, SPOCK2, SPOPL, SPPL2B, SPRED1, SPRED3, SPRY1, SPRY2, SPSB1, SPSB3, SPTLC1, SREBF1, SREBF2, SRF, SRGAP1, SRP54, SRPK1, SRPK2, SRSF10, SRSF3, SRSF4, SS18, SS18L1, SSH2, SSH3, SSRP1, SSTR1, ST3GAL4, ST7L, STAM, STARD3, STARD3NL, STARD4, STARD5, STAT5A, STAU2, STIP1, STK16, STK33, STK36, STK38, STK39, STMN1, STMN3, STOX1, STRADB, STRN4, STX8, STXBP3, STXBP5L, STXBP6, STYXL1, SUCNR1, SUGP1, SUGP2, SUN1, SUN2, SV2C, SWAP70, SYAP1, SYCE1L, SYK, SYNGR2, SYNJ1, SYT13, SYT17, SYT5, SYT7, SYTL1, SYTL3, SYTL4, TAB1, TAB3, TACC2, TACC3, TADA2A, TAF11, TAF13, TAOK2, TAP1, TAPBPL, TASP1, TATDN1, TATDN2, TATDN3, TBC1D13, TBC1D14, TBC1D16, TBC1D22A, TBC1D25, TBC1D5, TBC1D8, TBCE, TBL1XR1, TBL2, TBP, TBPL1, TBX3, TC2N, TCF12, TCF20, TCF7L2, TCP1, TEAD1, TERF2, TESK1, TET2, TFB1M, TFF1, TFF2, TFIP11, TFPI2, TGFB1, TGFBR1, TGFBR2, TGFBR3, TGIF1, TGM3, THAP2, THOP1, THSD7A, THUMPD3, TIA1, TIGIT, TIMM10B, TIMM17A, TIMM17B, TIMM8B, TIMP1, TINAGL1, TJP2, TJP3, TK2, TLE1, TLE2, TLE3, TLE4, TLK2, TLN1, TM2D1, TM2D3, TM4SF4, TM9SF2, TM9SF4, TMC4, TMC5, TMC7, TMED1, TMED6, TMEM126B, TMEM132A, TMEM145, TMEM161A, TMEM184A, TMEM185B, TMEM229B, TMEM25, TMEM259, TMEM41B, TMEM50B, TMEM60, TMEM63C, TMEM74B, TMEM9, TMOD2, TMOD3, TMPO, TMPRSS2, TMPRSS6, TMT1A, TMTC3, TMX2, TMX3, TMX4, TNFAIP1, TNFRSF21, TNIK, TNIP1, TNK2, TNKS, TNNC2, TNPO2, TNRC6C, TNS2, TOMM40, TOP1, TOPBP1, TOR1A, TOR1AIP1, TOR1AIP2, TOR2A, TOR3A, TP53INP2, TP73, TPCN1, TPM4, TPPP3, TRA2A, TRA2B, TRAF2, TRAFD1, TRANK1, TRIM11, TRIM13, TRIM21, TRIM26, TRIM3, TRIM33, TRIM39, TRIM44, TRIM59, TRIM68, TRIM8, TRIM9, TRIO, TRMT10B, TRMT1L, TRMT2A, TRMT61A, TSC22D2, TSC22D4, TSGA10, TSHZ1, TSLIG3A, TSN, TSPAN12, TSPAN13, TSPAN14, TSPAN15, TSPAN2, TSPAN31, TSPAN7, TSPAN8, TSPYL2, TSPYL5, TSR1, TSTD1, TTC12, TTC13, TTC28, TTC39A, TTC4, TTLL10, TTLL7, TUBB, TUBB2B, TUBB3, TULP4, TUSC3, TWF1, TWF2, TXNDC11, TXNDC5, UBA6, UBA7, UBALD1, UBALD2, UBAP1, UBAP2, UBE2A, UBE2D1, UBE2H, UBE2J2, UBE2L6, UBE2W, UBE2Z, UBE3C, UBE4A, UBN1, UBQLN1, UBQLN4, UBR2, UBR3, UBR5, UBXN2A, UBXN8, UCHL5, UEVLD, UFSP2, UGGT1, UHMK1, ULK3, UNC45A, UNC5CL, UNC93B1, UNKL, UPF1, UPP1, UROD, USF1, USP1, USP10, USP22, USP3, USP37, USP38, USP42, USP43, USP47, USP48, USP5, USP7, USP8, USP9X, VASP, VAV3, VCAN, VIL1, VIPR1, VLDLR, VPS13A, VPS13C, VPS18, VPS26B, VPS37D, VPS4B, VPS9D1, WASL, WBP1L, WDFY2, WDR13, WDR24, WDR43, WDR5, WDR59, WEE1, WHAMM, WIPI1, WNK2, WNT4, WNT9B, WRN, XIAP, XK, XPNPEP2, XPO1, XPO4, XRCC3, XRN2, XTBD1, YEATS2, YIF1B, YIPF2, YIPF4, YIPF6, YJEFN3, YKT6, YPEL3, YTHDF2, YY1, ZBTB11, ZBTB16, ZBTB17, ZBTB20, ZBTB22, ZBTB33, ZBTB35, ZBTB4, ZBTB43, ZBTB48, ZBTB7A, ZC3H10, ZC3H11A, ZC3H12A, ZC3H18, ZC3H3, ZC3H6, ZC3HAV1, ZCCHC9, ZCRB1, ZDHHC1, ZDHHC13, ZDHHC5, ZDHHC8, ZDHHC9, ZER1, ZFAND2A, ZFAND3, ZFP36L1, ZFP36L2, ZFP62, ZFP90, ZFPM1, ZHX3, ZMAT1, ZMIZ2, ZMYM2, ZMYM4, ZMYM5, ZMYND8, ZNF143, ZNF146, ZNF148, ZNF205, ZNF219, ZNF24, ZNF248, ZNF251, ZNF274, ZNF280D, ZNF281, ZNF292, ZNF317, ZNF322, ZNF34, ZNF394, ZNF395, ZNF410, ZNF444, ZNF445, ZNF467, ZNF483, ZNF512, ZNF524, ZNF608, ZNF638, ZNF644, ZNF652, ZNF654, ZNF703, ZNF768, ZNF770, ZNF787, ZNF8, ZNF821, ZNF827, ZSWIM1, ZYG11B
